Source: Rummagene, which extracts columns of genes from supplementary tables. Genes are given as human symbols even where the study used another organism, and not in the table's order.

Genes (8): CD163, CD86, CD80, IL6, GAPDH, IL10, MRC1, IRAK1
Column: cm9-139-265.nxml-Table_1-Primer

Paper: PMC12815549
